Paper: PMC4768611
Gene lists read by software from the paper's tables and supplementary files (Rummagene). Names were converted to human gene symbols, whatever the organism studied; row order is not kept.

Column: hpr-2013-1-e9.nxml--Referral_reason_GP
Caption: Frequency table reasons for referralGP1GP2GP3GP4GP5GP6
Genes (5): GP2, GP5, CD36, GTPBP1, GP6
